Paper: PMC9570456
Gene lists read by software from the paper's tables and supplementary files (Rummagene). Names were converted to human gene symbols, whatever the organism studied; row order is not kept.

Column: ijms-23-11835.nxml--Gene_Name
Caption: rapidly catabolized to adenosine by the extracellular enzymes ectonucleoside triphosphate diphosphohydrolases (ENTPD 1-3, 8; **Table 2**)  Nomenclature of ENTPD family enzymesENTPD1ENTPD2ENTPD3ENTPD8NT5E
Genes (5): NT5E ENTPD3 ENTPD2 ENTPD8 ENTPD1
